Gene lists read by software from the paper's tables and supplementary files (Rummagene). Names were converted to human gene symbols, whatever the organism studied; row order is not kept.

Genes (101): A1CF, ABCC5, ABCE1, ADD1, ADD2, ADD3, ANK1, APOC3, AQP1, ARHGAP25, ATP2B4, ATP7A, BAZ1A, BLVRB, C3, CA1, CA2, CAT, CAVIN4, CCDC146, DAAM1, DCLRE1A, DDI2, DENND4A, DLG1, DMTN, DRC9, EHD1, EIF4B, EPB41, EPB41L2, EPB41L4A, EPB42, ERBIN, ERMAP, FAM184A, FAM89A, FHAD1, FLOT2, GAPDH, GLIPR2, GYPC, HBA1, HBB, HBD, HNRNPK, HSPA8, ITPR2, JRKL, KEL, KTN1, LAMTOR1, LDHB, LMNTD2, MAP4K4, MOV10, MPP1, MYH15, NECTIN1, NF2, NIN, NSRP1, NUTF2, OR1F1, PDAP1, PDE4A, PFDN6, PIP4K2A, PLSCR4, PNLIPRP1, PPIA, PRDX2, RAB7A, RAN, RELL1, RYR2, S100A6, SHANK2, SLC2A1, SLC30A1, SLC43A1, SLC4A1, SLCO1B3, SNAP23, SNCA, SPAG17, SPTA1, SPTB, STAC, STOM, SVIP, TBC1D15, TBCD, TMOD1, TNFAIP3, TPI1, TTN, TXN, USP10, USP3, ZSWIM6
Column: elife-86367-supp1.xlsx-FIKK41pulseraw-Unnamed_5
Caption: by neutravidin-coated beads, and label-free quantification of trypsin-digested proteins using mass-spectrometry (Figure 1D and **Supplementary file 1**)  Unfiltered raw data for FIKK4.1-TurboID experiment

Genes (152): ABCF1, ACP1, ACSL4, ACTB, ADD1, ADD2, ADGRB3, AGFG1, AK1, ALDH1A1, ANK1, ANK3, APEH, AQP1, ASAP1, ASCC3, ATIC, ATP2B4, BLVRB, BOLA2, BPGM, C19orf12, CA1, CA2, CAP1, CAPNS1, CAT, CCDC77, CCT8, CD2AP, CDC37, CDH9, CFL1, CSAG1, CSNK1A1, CTTN, CUL3, DBNL, DDX3Y, DMTN, ECHDC1, EEF2, EHD1, EIF2S2, EIF4B, EIF5, ENO1, ENSA, EPB41, EPB41L2, EPB42, EXPH5, FKBP3, FLOT1, FLOT2, GAPDH, GCLM, GDI2, GLO1, GSTO1, GSTP1, GTPBP1, GYPC, H2AC21, H4C1, HBA1, HBB, HBD, HBG1, HBQ1, HBZ, HINT1, HNRNPA1, HNRNPF, HSP90AA1, HSPA1L, HSPA8, HSPA9, IGBP1, KIF26B, KLC2, KNL1, KRT1, LASP1, LDHA, LDHB, LRRK1, MAK, MCTP1, MICAL3, MPP1, MRE11, MTREX, MYO1A, NACA, NAP1L4, NXPE2, OLA1, PAK2, PCNP, PDAP1, PGK1, PIP4K2A, PKLR, PNP, PPIA, PPME1, PRDX1, PRDX2, PRDX6, PRH1, PRPS2, PSMA1, PSMC5, PTBP1, RAN, RANGAP1, RPL3, RPS14, RPS8, RUVBL2, S100A6, SELENBP1, SLC29A1, SLC2A1, SLC43A1, SLC4A1, SNCA, SOD1, SPTA1, SPTB, SRRM4, STIP1, STOM, SVIP, SYAP1, TAGLN2, TBCEL, TGM2, TMOD1, TRDMT1, TRMT44, TTN, UBE2V1, UBE2V2, UPF3B, USP14, USP7, VCPIP1, VIM, VPS13A, YBX3
Column: elife-86367-supp3.xlsx-KAHRP_PTP4_Raw-Unnamed_5
Caption: In total, we obtained 3560 peptides across the datasets, of which 2272 were biotinylated (**Supplementary file 3**)  Unfiltered and unprocessed data for KAHRP and PTP4 PerTurboID experiment

Genes (36): ABCC5, ADD1, ADD2, ADD3, ANK1, ATP2B4, ATP7A, BAZ1A, DMTN, DRC9, EIF4B, EPB41, EPB42, ERBIN, ERMAP, FAM89A, FLOT2, GLIPR2, ITPR2, JRKL, KEL, MAP4K4, MPP1, NECTIN1, NF2, RELL1, SLC2A1, SLC4A1, SNAP23, SNCA, SPTA1, SPTB, STAC, STOM, SVIP, TMOD1
Column: elife-86367-supp2.xlsx-pulseibaq_allsites_FIN-Unnamed_4
Caption: a 1.5-log2 fold enrichment in the FIKK4.1T samples compared to NF54 at either timepoint (**Supplementary file 2**)  Processed FIKK4.1 TurboID data

Paper: PMC10564455
